Paper: PMC10349149 (part 2 of 2)
Gene lists read by software from the paper's tables and supplementary files (Rummagene). Names were converted to human gene symbols, whatever the organism studied; row order is not kept.

Column: 41392_2023_1556_MOESM2_ESM.xls-IgG_vs_S-RBD_24h-_ID
Caption: S-RBD for 2-hour (acute exposure) or 24-hour (prolonged exposure). As seen in Supplementary Fig. 9–**1**  Supplementary Table 1
Genes (141): ABAT, ACBD7, ACKR4, ACOT4, ACP5, ACSM3, ADORA2A, ADTRP, ALDH1L2, AMOT, ANKDD1A, ANKMY1, APOBEC3G, ARMH4, ASTN2, ATXN7, BEST1, BOLA2, CAMK1D, CAP2, CCDC144A, CCDC163, CCDC171, CD200, CDK5R1, CEACAM1, CHCHD5, CIDEA, CMPK2, COL1A2, CSF3, CST1, CST2, CXCL1, CYP26B1, DBNDD2, DEPP1, DLL4, DMD, DYNLT5, EGR1, ENDOG, EPHB6, EPSTI1, FABP4, FBLN5, FMC1, FN3K, FST, GPC2, GPR137C, GSTM2, H1-2, HAND2, HELZ2, HERC6, HES7, HTR2B, HYI, IFI27, IFI44L, IFI6, IFIH1, IFIT1, IFIT2, IFIT3, IFITM1, IL16, IL33, INKA1, IRF7, IRF9, ISG15, ISG20, KRT10, LGALS9, LIMS3, LYVE1, MAMSTR, MMP10, MX1, MX2, MXD3, MZT2B, NAALADL1, NACAD, NDUFAF8, NR4A1, NRK, NUPR1, NYAP1, OAS1, OAS2, OASL, OVCA2, PCDHGA2, PCOLCE, PDF, PHLDB3, PMF1-BGLAP, POC1B-GALNT4, PPP1R3F, PRPF40B, PRSS53, PSG9, PYGO1, RAB3C, RARRES1, RELB, RELN, RNF208, ROMO1, ROR1, SALL2, SAXO2, SECTM1, SERF1A, SERPIND1, SHFL, SIRPB2, SLC13A3, SLC16A11, SMIM10L2A, SORT1, SPC24, SURF2, SUSD5, TBC1D5, THAP6, TMEM187, TNFSF12-TNFSF13, TPTEP2-CSNK1E, TTC39C, TUSC3, XAF1, ZFP14, ZNF135, ZNF20, ZNF320, ZNF366, ZNF730

Column: 41392_2023_1556_MOESM2_ESM.xls-IgG_vs_S-RBD_24h-Symbol
Caption: S-RBD for 2-hour (acute exposure) or 24-hour (prolonged exposure). As seen in Supplementary Fig. 9–**1**  Supplementary Table 1
Genes (143): ABAT, ACBD7, ACKR4, ACOT4, ACP5, ACSM3, ACTL10, ADORA2A, ADTRP, ALDH1L2, AMOT, ANKDD1A, ANKMY1, APOBEC3G, ARMH4, ASTN2, ATXN7, BEST1, BOLA2, CAMK1D, CAP2, CCDC144A, CCDC163, CCDC171, CD200, CDK5R1, CEACAM1, CHCHD5, CIDEA, CMPK2, COL1A2, CSF3, CST1, CST2, CXCL1, CYP26B1, DBNDD2, DEPP1, DLL4, DMD, DYNLT5, EGR1, ENDOG, EPHB6, EPSTI1, FABP4, FBLN5, FMC1, FN3K, FST, GPC2, GPR137C, GSTM2, H1-2, HAND2, HELZ2, HERC6, HES7, HTR2B, HYI, IFI27, IFI44L, IFI6, IFIH1, IFIT1, IFIT2, IFIT3, IFITM1, IL16, IL33, INKA1, IRF7, IRF9, ISG15, ISG20, KRT10, LGALS9, LIMS3, LYVE1, MAMSTR, MATR3, MMP10, MX1, MX2, MXD3, MZT2B, NAALADL1, NACAD, NDUFAF8, NR4A1, NRK, NUPR1, NYAP1, OAS1, OAS2, OASL, OVCA2, PCDHGA2, PCOLCE, PDF, PHLDB3, PMF1-BGLAP, POC1B-GALNT4, PPP1R3F, PRPF40B, PRSS53, PSG9, PYGO1, RAB3C, RARRES1, RELB, RELN, RNF208, ROMO1, ROR1, SALL2, SAXO2, SECTM1, SERF1A, SERPIND1, SHFL, SIRPB2, SLC13A3, SLC16A11, SMIM10L2A, SORT1, SPC24, SURF2, SUSD5, TBC1D5, THAP6, TMEM187, TNFSF12-TNFSF13, TPTEP2-CSNK1E, TTC39C, TUSC3, XAF1, ZFP14, ZNF135, ZNF20, ZNF320, ZNF366, ZNF730

Column: 41392_2023_1556_MOESM2_ESM.xls-IgG_vs_Delta_S-RBD_2h-_ID
Caption: S-RBD for 2-hour (acute exposure) or 24-hour (prolonged exposure). As seen in Supplementary Fig. 9–**1**  Supplementary Table 1
Genes (132): AKR1B10, AKR1C1, ANKHD1-EIF4EBP3, ANKRD16, ANKRD37, ARHGAP28, ASB16, ATOX1, ATP2A1, ATP6V1C2, BACH2, BCL2, BCORL1, BEST1, BOLA2, C19orf33, C1orf122, C2orf76, CARF, CCDC125, CCDC28B, CEBPD, CELSR2, CFAP119, CFAP157, CHCHD10, CIB2, CISD3, CKLF, COL4A6, COX7A1, COX7A2, CTXN1, CYP27B1, DNAJC25-GNG10, DPM3, EML6, FAM89A, FCRLB, FMC1, FMNL1, FOSB, FRS3, FSBP, FZD5, GALNT12, GAMT, GDPD1, GLI2, GLT8D2, GOLGA6L10, GOLGA8N, GPHRB, H1-2, HAUS7, HCN2, HMGN5, HTR1D, ICA1L, IER5L, IGFBP2, IKZF4, IRF6, IRF9, ISG15, KLHL11, KMT2D, LAGE3, LAMTOR2, LDLRAD2, LENG9, LIMS4, LOC102724428, LPGAT1, LRRC27, LRRC51, MT1A, MZT2B, NBEAL1, NENF, OSCP1, OXLD1, PET100, PHACTR4, PHLDB3, PLCB2, POLQ, POLR2A, POLR2J2, PROX1, PRSS53, RAG1, RAPH1, RASL11A, RBM14-RBM4, REEP2, RGPD3, RGPD8, RNASET2, RPP25L, RPS10-NUDT3, SDHAF1, SELENOM, SLC16A7, SLC25A35, SLC7A8, SLIRP, SMIM26, SNX22, SPATA31H1, SRRM3, ST6GALNAC6, STAG3, TBC1D5, TM7SF2, TOMM6, TREX2, TSPAN33, TTC39C, TUB, USP49, VAV3, ZFHX4, ZGLP1, ZNF296, ZNF365, ZNF426, ZNF485, ZNF497, ZNF593OS, ZNF736, ZNF747

Column: 41392_2023_1556_MOESM2_ESM.xls-IgG_vs_Delta_S-RBD_2h-Symbol
Caption: S-RBD for 2-hour (acute exposure) or 24-hour (prolonged exposure). As seen in Supplementary Fig. 9–**1**  Supplementary Table 1
Genes (130): AKR1B10, AKR1C1, ANKHD1-EIF4EBP3, ANKRD16, ANKRD37, ARHGAP28, ASB16, ATOX1, ATP2A1, ATP6V1C2, BACH2, BCL2, BCORL1, BEST1, BOLA2, C19orf33, C1orf122, C2orf76, CARF, CCDC125, CCDC28B, CEBPD, CELSR2, CFAP119, CFAP157, CHCHD10, CIB2, CISD3, CKLF, COL4A6, COX7A1, COX7A2, CTXN1, CYP27B1, DNAJC25-GNG10, DPM3, EML6, FAM89A, FCRLB, FMC1, FMNL1, FOSB, FRS3, FSBP, FZD5, GALNT12, GAMT, GDPD1, GLI2, GLT8D2, GOLGA6L10, GOLGA8N, GPHRB, H1-2, HAUS7, HCN2, HMGN5, HTR1D, ICA1L, IER5L, IGFBP2, IKZF4, IRF6, IRF9, ISG15, KLHL11, KMT2D, LAGE3, LAMTOR2, LDLRAD2, LENG9, LIMS4, LPGAT1, LRRC27, LRTOMT, MT1A, MZT2B, NBEAL1, NENF, OSCP1, OXLD1, PET100, PHACTR4, PHLDB3, PLCB2, POLQ, POLR2A, POLR2J2, PROX1, PRSS53, RAG1, RAPH1, RASL11A, RBM14-RBM4, REEP2, RGPD3, RGPD8, RNASET2, RPP25L, RPS10-NUDT3, SDHAF1, SELENOM, SLC16A7, SLC25A35, SLC7A8, SLIRP, SMIM26, SNX22, SPATA31H1, SRRM3, ST6GALNAC6, STAG3, TBC1D5, TM7SF2, TOMM6, TREX2, TSPAN33, TTC39C, TUB, USP49, VAV3, ZFHX4, ZGLP1, ZNF296, ZNF365, ZNF426, ZNF485, ZNF497, ZNF736, ZNF747

Column: 41392_2023_1556_MOESM2_ESM.xls-IgG_vs_Delta_S-RBD_24h-_ID
Caption: S-RBD for 2-hour (acute exposure) or 24-hour (prolonged exposure). As seen in Supplementary Fig. 9–**1**  Supplementary Table 1
Genes (181): ACP5, ACSM3, ADIRF, ALDH1L2, AMPD3, ANKRD33, ANKRD34A, ANKRD36C, ANTXR1, AQP3, ARHGAP20, ARL9, ARMH4, ATXN7, BACH1, BMF, CAMK1, CAPN11, CCDC136, CCDC163, CDC42EP2, CDH4, CDK5R1, CHSY3, CIDEA, CIDEB, CLDN5, CLMN, COL4A1, COPZ2, CPNE5, CSF3, CST1, CXCL1, CXCL8, CYP26B1, DBNDD2, DENND6B, DEPP1, DHRS3, DIO2, DLL4, DMD, DNAH14, DNAH5, DOCK2, EGR1, EHHADH, ENDOG, ENKUR, EPHB6, EPS8L2, EXOC3L1, FABP4, FAT1, FGD4, FLT3LG, GARNL3, GGN, GGT1, GMPR, GOLGA6L10, GRAMD2B, GSDMC, GUCY1A2, HAND2, HEY1, HLA-DPB1, HLX, HOXA5, HSD17B8, HTR2B, HYI, IFITM1, IGFBP6, IL33, IL4I1, IRF6, ITGA4, ITGB4, JAK3, KCNK6, KLF2, KLF8, KMT5C, KRT10, KRT19, LGALS9, LHPP, LIMS3, LIPG, LYVE1, MAMSTR, MBLAC1, MCRIP2, MGARP, MGP, MILR1, MMP10, MMP16, MZT2B, NDUFAF8, NFKBID, NPHP3, NRK, NUDT8, NUPR1, OVCA2, P2RY1, P2RY11, PAOX, PCDHGA2, PCOLCE, PDF, PHLDB3, PLEKHF1, POF1B, PPM1J, PRKG1, PROB1, PRR19, PSG9, PSMB9, PXYLP1, RAB3C, RARRES1, RELB, RELN, RGPD3, RNF208, ROR1, SAXO2, SCN8A, SDHAF1, SERPIND1, SERPINE2, SH2D5, SIRPB2, SLC16A11, SLC16A6, SLC25A45, SLC2A13, SMAD7, SNAI1, SOX18, STARD10, STARD5, SULT1A1, SUSD5, TAGLN, TBC1D5, TCEA3, TET1, TGFBI, THAP6, THEM6, TLR6, TMEM160, TNFRSF6B, TNFSF12-TNFSF13, TNFSF15, TNFSF9, TOMM6, TRAPPC5, TREX2, TSPYL5, TTC39A, UPK3BL2, VCAN, VDR, VPS33B, VPS37D, YJEFN3, ZFP14, ZNF107, ZNF20, ZNF219, ZNF223, ZNF418, ZNF467, ZNHIT2

Column: 41392_2023_1556_MOESM2_ESM.xls-IgG_vs_Delta_S-RBD_24h-Symbol
Caption: S-RBD for 2-hour (acute exposure) or 24-hour (prolonged exposure). As seen in Supplementary Fig. 9–**1**  Supplementary Table 1
Genes (182): ACP5, ACSM3, ADIRF, ALDH1L2, AMPD3, ANKRD33, ANKRD34A, ANKRD36C, ANTXR1, AQP3, ARHGAP20, ARL9, ARMH4, ATXN7, BACH1, BMF, CAMK1, CAPN11, CCDC136, CCDC163, CDC42EP2, CDH4, CDK5R1, CHSY3, CIDEA, CIDEB, CLDN5, CLMN, COL4A1, COPZ2, CPNE5, CSF3, CST1, CXCL1, CXCL8, CYP26B1, DBNDD2, DENND6B, DEPP1, DHRS3, DIO2, DLL4, DMD, DNAH14, DNAH5, DOCK2, EGR1, EHHADH, ENDOG, ENKUR, EPHB6, EPS8L2, EXOC3L1, F8A2, FABP4, FAT1, FGD4, FLT3LG, GARNL3, GGN, GGT1, GMPR, GOLGA6L10, GRAMD2B, GSDMC, GUCY1A2, HAND2, HEY1, HLA-DPB1, HLX, HOXA5, HSD17B8, HTR2B, HYI, IFITM1, IGFBP6, IL33, IL4I1, IRF6, ITGA4, ITGB4, JAK3, KCNK6, KLF2, KLF8, KMT5C, KRT10, KRT19, LGALS9, LHPP, LIMS3, LIPG, LYVE1, MAMSTR, MATR3, MBLAC1, MCRIP2, MGARP, MGP, MILR1, MMP10, MMP16, MZT2B, NDUFAF8, NFKBID, NPHP3, NRK, NUDT8, NUPR1, OVCA2, P2RY1, P2RY11, PAOX, PCDHGA2, PCOLCE, PDF, PHLDB3, PLEKHF1, POF1B, PPM1J, PRKG1, PROB1, PRR19, PSG9, PSMB9, PXYLP1, RAB3C, RARRES1, RELB, RELN, RGPD3, RNF208, ROR1, SAXO2, SCN8A, SDHAF1, SERPIND1, SERPINE2, SH2D5, SIRPB2, SLC16A11, SLC16A6, SLC25A45, SLC2A13, SMAD7, SNAI1, SOX18, STARD10, STARD5, SULT1A1, SUSD5, TAGLN, TBC1D5, TCEA3, TET1, TGFBI, THAP6, THEM6, TLR6, TMEM160, TNFRSF6B, TNFSF12-TNFSF13, TNFSF15, TNFSF9, TOMM6, TRAPPC5, TREX2, TSPYL5, TTC39A, VCAN, VDR, VPS33B, VPS37D, YJEFN3, ZFP14, ZNF107, ZNF20, ZNF219, ZNF223, ZNF418, ZNF467, ZNHIT2

Column: 41392_2023_1556_MOESM2_ESM.xls-IgG_vs_Lambda_S-RBD_2h-_ID
Caption: S-RBD for 2-hour (acute exposure) or 24-hour (prolonged exposure). As seen in Supplementary Fig. 9–**1**  Supplementary Table 1
Genes (67): ADRA2A, AKR1B10, AKR1C1, AKR1C2, ATP6V1C2, B3GAT2, C19orf33, C2orf76, CCDC121, CCDC122, CCDC146, CDA, CELSR2, CFAP119, COL4A6, DDIT3, DPM3, DYNC1I1, EML6, FAM131B, FSBP, GAL, GALNT12, HTR1D, LPGAT1, MILR1, MMP24, MYLK4, NICN1, NR4A3, NRROS, OSCP1, P2RY11, P2RY2, PCDHGB5, PPAN-P2RY11, PPP1R3C, PRPF40B, RASA4, RASA4B, RASL11A, REP15, RPL22L1, RPS10-NUDT3, SHLD1, SLC16A7, SLC7A8, SNX22, SPACA9, SPESP1, SPIN2B, ST6GALNAC6, TESK2, TMED7-TICAM2, TMEM256, TPTEP2-CSNK1E, TTC39C, TZMP1, ZC3H11A, ZNF20, ZNF320, ZNF442, ZNF492, ZNF497, ZNF655, ZNF785, ZNF805

Column: 41392_2023_1556_MOESM2_ESM.xls-IgG_vs_Lambda_S-RBD_2h-Symbol
Caption: S-RBD for 2-hour (acute exposure) or 24-hour (prolonged exposure). As seen in Supplementary Fig. 9–**1**  Supplementary Table 1
Genes (68): ADRA2A, AKR1B10, AKR1C1, AKR1C2, ATP6V1C2, B3GAT2, C19orf33, C2orf76, CCDC121, CCDC122, CCDC146, CDA, CELSR2, CFAP119, COL4A6, DDIT3, DPM3, DYNC1I1, EML6, FAM131B, FSBP, GAL, GALNT12, HTR1D, LPGAT1, MILR1, MMP24, MSANTD3-TMEFF1, MYLK4, NICN1, NR4A3, NRROS, OSCP1, P2RY11, P2RY2, PCDHGB5, PPAN-P2RY11, PPP1R3C, PRPF40B, RASA4, RASA4B, RASL11A, REP15, RPL22L1, RPS10-NUDT3, SHLD1, SLC16A7, SLC7A8, SNX22, SPACA9, SPESP1, SPIN2B, ST6GALNAC6, TESK2, TMED7-TICAM2, TMEM256, TPTEP2-CSNK1E, TTC39C, TZMP1, ZC3H11A, ZNF20, ZNF320, ZNF442, ZNF492, ZNF497, ZNF655, ZNF785, ZNF805

Column: 41392_2023_1556_MOESM2_ESM.xls-IgG_vs_Lambda_S-RBD_24h-_ID
Caption: S-RBD for 2-hour (acute exposure) or 24-hour (prolonged exposure). As seen in Supplementary Fig. 9–**1**  Supplementary Table 1
Genes (167): ACOT4, ACP5, ACSM3, ADORA2A, ALDH1L2, ALPK3, ANKRD33, ANKRD35, ANTXR1, AQP3, ARHGEF18, B3GALT4, B3GALT9, BACH1, BEST1, BIRC3, C19orf33, CADM3, CD74, CDC42BPG, CEACAM1, CELSR3, CHSY3, CIDEA, COL4A1, CSF3, CSMD1, CST1, CXCL1, CXCL8, CYP26B1, DBNDD2, DCHS1, DEPP1, DHRS3, DNAH1, DOCK2, EGR1, ELOVL4, EPS8L2, ERV3-1, ESRP2, FABP4, FAM131C, FAM187A, FAM221A, FAT4, FBXL13, FCHO1, FLT3LG, FN1, FST, GDF3, GPR146, GPR155, GUCY1A2, H2AC25, HAND2, HES7, HEY1, HLX, HSD17B2, HTR2B, HYPK, IFIT1, IGFBP6, IL33, IL4I1, IL7R, IRF6, ISG20, ITGA1, ITGA11, ITGA4, ITGB4, JAK3, KIF27, KRT19, KSR2, LIPG, LRRC4B, LYVE1, MARCHF1, MGARP, MMP10, MMP7, MRAP2, MXD3, MYCBPAP, MYO5B, NLRC3, NRK, NSUN5, NUPR1, NYAP1, OVCA2, PAOX, PCDHB2, PCDHGA10, PCDHGA2, PCOLCE, PKDCC, PMF1-BGLAP, PRKG1, PSG9, PSMB9, QRICH2, RAB3C, RAG1, RARRES1, RASD1, RBM14-RBM4, RELB, RELN, RGPD3, RHOU, SCN8A, SCRN2, SENP7, SERPIND1, SERPINE2, SERTAD4, SH2D5, SIRPB2, SLC25A53, SLC2A10, SLC2A11, SLCO2A1, SMAD7, SORT1, SPINT2, ST6GALNAC6, STARD10, SULT1A1, SUSD5, TAGLN, TANC2, TBC1D3K, TBCK, TET1, TGFBI, THAP8, TLR6, TMEM158, TMEM187, TNFRSF6B, TNFSF12-TNFSF13, TNFSF15, TOMM6, TREX2, TUSC3, UCP2, VCAN, YJEFN3, ZDHHC23, ZKSCAN7, ZNF20, ZNF284, ZNF320, ZNF366, ZNF418, ZNF467, ZNF503, ZNF660, ZNF730, ZNF891, ZNHIT2

Column: 41392_2023_1556_MOESM2_ESM.xls-IgG_vs_Lambda_S-RBD_24h-Symbol
Caption: S-RBD for 2-hour (acute exposure) or 24-hour (prolonged exposure). As seen in Supplementary Fig. 9–**1**  Supplementary Table 1
Genes (168): ACOT4, ACP5, ACSM3, ADORA2A, ALDH1L2, ALPK3, ANKRD33, ANKRD35, ANTXR1, AQP3, ARHGEF18, ATXN7, B3GALT4, B3GALT9, BACH1, BEST1, BIRC3, C19orf33, CADM3, CCDC39, CD74, CDC42BPG, CEACAM1, CELSR3, CHSY3, CIDEA, COL4A1, CSF3, CSMD1, CST1, CXCL1, CXCL8, CYP26B1, DBNDD2, DCHS1, DEPP1, DHRS3, DNAH1, DOCK2, EGR1, ELOVL4, EPS8L2, ERV3-1, ESRP2, FABP4, FAM131C, FAM187A, FAM221A, FAT4, FBXL13, FCHO1, FLT3LG, FN1, FST, GDF3, GPR146, GPR155, GUCY1A2, H2AC25, HAND2, HES7, HEY1, HLX, HSD17B2, HTR2B, HYPK, IFIT1, IGFBP6, IL33, IL4I1, IL7R, IRF6, ISG20, ITGA1, ITGA11, ITGA4, ITGB4, JAK3, KIF27, KRT19, KSR2, LIPG, LRRC4B, LYVE1, MGARP, MMP10, MMP7, MRAP2, MXD3, MYCBPAP, MYO5B, NLRC3, NRK, NSUN5, NUPR1, NYAP1, OVCA2, PAOX, PCDHB2, PCDHGA10, PCDHGA2, PCOLCE, PKDCC, PMF1-BGLAP, PRKG1, PSG9, PSMB9, QRICH2, RAB3C, RAG1, RARRES1, RASD1, RBM14-RBM4, RELB, RELN, RGPD3, RHOU, SCN8A, SCRN2, SENP7, SERPIND1, SERPINE2, SERTAD4, SH2D5, SIRPB2, SLC25A53, SLC2A10, SLC2A11, SLCO2A1, SMAD7, SORT1, SPINT2, ST6GALNAC6, STARD10, SULT1A1, SUSD5, TAGLN, TANC2, TBC1D3K, TBCK, TET1, TGFBI, THAP8, TLR6, TMEM158, TMEM187, TNFRSF6B, TNFSF12-TNFSF13, TNFSF15, TOMM6, TREX2, TUSC3, UCP2, VCAN, YJEFN3, ZDHHC23, ZKSCAN7, ZNF20, ZNF284, ZNF320, ZNF366, ZNF418, ZNF467, ZNF503, ZNF660, ZNF730, ZNF891, ZNHIT2
